Source: Rummagene, which extracts columns of genes from supplementary tables. Genes are given as human symbols even where the study used another organism, and not in the table's order.

Genes (24): TRANK1, ZBTB14, ZMYM5, RRAS2, RRM2, IGSF3, KCNV2, HCK, UGT2B17, GTF3C2, THOC6, PTPRK, SLC4A7, MPHOSPH8, ADA2, LRRFIP2, STAC, TPTE2, PSPC1, LAYN, EOMES, GJB2, FEZ1, NEK10
Column: pone.0237237.s002.xlsx-GWAS_eQTL-lookup-Unnamed_7
Caption: pressures were log-transformed for all analyses to approximately conform to normality [S1 Table in **S2 File**]  (XLSX)  Click here for additional data file

Paper: PMC7425880
